Paper: PMC10006933
Gene lists read by software from the paper's tables and supplementary files (Rummagene). Names were converted to human gene symbols, whatever the organism studied; row order is not kept.

Column: sensors-23-02731.nxml--Class
Caption: are 16 types of ground objects, and the detailed category information is shown in **Table 1**  The results of five indicators on three pubic datasetsC1C2C3C4C5C6C7C8C9C10C11C12C13C14C15C16
Genes (10): C12orf57, C2, C3, C4A, C5, C6, C7, C9, PLAC8, SUPT20H
